Paper: PMC11475610
Source: Rummagene, which extracts columns of genes from supplementary tables. Genes are given as human symbols even where the study used another organism, and not in the table's order.

Column: diagnostics-14-02253.nxml-Table_7-Model
Genes (8): C9, C3, C7, C12orf57, C2, C4A, C6, C5
